Paper: PMC12755402
Source: Rummagene, which extracts columns of genes from supplementary tables. Genes are given as human symbols even where the study used another organism, and not in the table's order.

Column: CAM4-15-e71460.nxml-TABLE_2-Abbreviations
Genes (93): ABCG2, ACAD10, ACADSB, ACADVL, ACOX2, ACSBG1, ACSL4, ACSM3, AFP, AGO2, ATG7, BDH2, BOP1, BUB1, CDC25B, CNNM1, CREB5, CYP2C8, DECR1, ECHS1, ECI2, EGR1, FABP6, FAF2, FANCD2, FASN, FGF19, G6PD, GALNT1, GATM, GK2, GPX4, GSTP1, HDAC2, HEG1, HIF1A, HNRNPL, HR, HYCC1, IGF2BP2, ITGA6, KDR, KIF11, LAMTOR5, LIMK1, LMNB2, LMO4, LRPPRC, LZTFL1, MAP3K13, MAT2A, MBD1, MCEE, METTL3, MID1, MMP9, MMUT, MTDH, NCAPG, NCOA4, NDUFB6, NEIL3, NLRP3, PABPC1, PDCD4, PDHA1, PKM, PPM1F, PSMD10, PTBP1, PTEN, RECK, RFX1, RNF38, ROCK1, ROS1, RUNX3, SERPINH1, SETD7, SLC3A2, SLC7A11, SMAD3, SMARCA4, SND1, SNRPB2, SOCS1, SOX9, SPATS2, SSR2, TOP2A, TRAF6, UPF1, VEGFA
